Paper: PMC13522780 (part 1 of 2)
Gene lists read by software from the paper's tables and supplementary files (Rummagene). Names were converted to human gene symbols, whatever the organism studied; row order is not kept.

Column: mmc2.xlsx-DEGs_skin_Lymphocytes_Inflam-Table_S1_Single-cell_RNA-sequencing_analysis_from_skin_lymphocyte_from_Degos_disease_related_to_Figure_1
Genes (671): PARP14 TNFSF10 CXCR4 GPAT3 LIMD2 OAS3 ATXN7 RNASET2 CD8A TAP1 MX2 EGR1 IER5 TCF7 DDIT3 SMAD7 LY6E JMJD1C BTG1 ZNF331 EWSR1 ITGB2 RANBP9 RESF1 HNRNPAB CDK12 DUSP10 AUTS2 XAF1 SRSF7 USP25 CDK13 RBCK1 BPTF BCL6 SMCHD1 KDM2A TNFAIP3 SPAG9 SOD1 HLA-DQA2 CBX4 IFIT2 ARAP2 DNTTIP2 S1PR1 FTL SMAP2 ADD3 CLU HNRNPA2B1 JMJD6 PPP1CC CNOT2 EEF1G PPM1K GPX4 ARHGAP26 PSMB8 GOLGB1 CHMP5 ENC1 CKAP2 FXYD5 CD8B STAT5B BAZ1A PHF12 MIDN NUCLEOLIN NUB1 PHF3 PNN SERINC1 INTS6 RNF19A IFI27 MIA3 KLF13 NR4A1 EIF2AK2 EEF1A1 TGFB1 TMEM123 RALGAPA1 PHLDA1 DDX3Y FOXO1 TRIM22 NFAT5 NOP58 CHORDC1 CCNH TRIM28 DNM2 SLC25A6 UTRN FMR1 IL10RA CD81 CDV3 TTC19 SETD2 MT-CYB FAM107B HDGF IFIT5 MPHOSPH8 NFKBIA DUSP2 BCL3 TAP2 USP36 PPP4R3A ITGA4 MIF PDE7A KANSL1 SH2D2A GIMAP4 SPTBN1 RCOR1 STAT3 ELF1 CMPK2 LAP3 SP100 BST2 ARHGEF1 OSTF1 RABGAP1L PDE4A FXYD2 SATB1 HSP90AB1 PARP9 TRAPPC10 SRSF11 MX1 VAPA COMMD6 HECA TRANK1 ADNP ERF SLC20A1 ZC3H15 EIF3L SLA POLR2L SRSF5 ARL6IP1 C12orf57 EIF4E3 OASL CBLB SETX PPP2R5A XRN1 JUN PLAC8 MT-ND4 FXYD7 SIRT1 IFIH1 WAC PMEPA1 AREG CD99 STAT4 KLF3 CYLD CCR7 ACTB FAM117A CAPG GLRX NRDC JMY PCBP1 ZBP1 SERTAD1 S100A11 TOP1 PLAAT4 RGCC SRSF2 S100A6 HEBP2 TMA7 CIMAP1B SP110 LYAR BATF HLA-F GNL3 RMND5A GNAS ATF7IP UQCRB TC2N LAG3 ZCCHC2 SYNE2 CCNL1 CFLAR JAML MT-CO1 ATOSA LGALS1 SHFL UPP1 CLDND1 SP140 PLSCR1 EIF3F H1-10 PML MKNK2 RNF213 ESYT2 EIF3E AHNAK GIMAP7 RBM38 ARL4C CD83 SFPQ STK38 SHISA5 TIMP1 LGALS9 PARP10 IFI35 HNRNPU PSME1 SAT1 PSMB9 UBA52 NR4A3 PIP4K2A PPP1R10 TNFRSF12A HIVEP2 SIT1 ETV6 OAS2 ANKRD11 ARRDC2 SIAH2 COX5A GCC2 IFITM3 MT-ND3 HMCES CCDC107 DRAP1 GLIPR1 GLS GZMB DDX5 GNAI2 FBRS UBE2S TSPYL2 PDIA3 RBM25 HNRNPD IL7R PTPRC TM9SF3 TPT1 TNFRSF4 HSPH1 METTL9 GZMK TLE4 H2AJ APOL6 METRNL PAXBP1 GBP2 GSTK1 IFI16 ARHGAP25 ODF2L CXCR3 TMSB4X HSPD1 HERC5 TESC TAF10 USP18 INSIG1 PTPRCAP UAP1 SAMD9 PPP1R12A NAF1 USP38 DNAJB1 LITAF ZNFX1 GLA GALM ARFGEF1 PGAP1 ETS1 ISG20 FXYD1 CDKN1A MAPKAPK2 MIER1 TUBA4A GLO1 NCOA7 ZEB2 CACYBP CASP8 SLC38A2 CRIP1 CRTAM IFI44 CD69 ZNF217 CDKN1C NSD3 CHD1 KIF2A KLRB1 TOMM7 IER5L UBE2L6 IFNG TRIM26 RIPOR2 RALA NR4A2 RSAD2 MAP3K2 ERCC5 ERN1 BRD4 WIPF1 URI1 AIM2 KLF2 CCNY PLP2 UBALD2 QKI LMNB1 BIRC3 ATP5F1A HERPUD2 SRSF3 S100A4 CHD2 PPP4R2 CCL4 SERF2 ANKRD28 NUFIP2 ISG20L2 DBF4 REL IRF1 ALYREF NIBAN1 HLA-DPB1 PDE4B CDR2 CD63 MT-ATP6 NDUFB1 PSME2 NCK2 TMEM259 DDX24 MFSD11 RGS1 GAPDH BACH2 GOLGA4 NKTR CDK17 HPGD CTLA4 DSTN BHLHE40 DDX17 LFNG FAM76B IFIT1 CHKB MGAT4A FABP5 RHOH PKM SLFN5 EPB41 CD7 CREM MCUB CSRNP1 H3-3A GBP4 MAP4K4 MT-ND1 TSC22D2 TBC1D1 ZNRF2 HSH2D GBP5 LBH HELZ2 MLLT3 KDM6B BOD1L1 LMNA CCR4 SIK3 PDE3B SET NSMCE3 CUL3 SRRT IFRD1 LYST YPEL3 ITM2C ALG13 DCD FSCN1 RBBP6 SRRM2 BCL2A1 FGL2 DUSP5 FCMR STK24 HLA-DRB5 DYNLL2 PREX1 CCL5 FAM177A1 TMEM238 CSF2 POLR2A WHAMM DDX60L PDE4D GBP1 PABPN1 PRNP ETV3 NFE2L2 PRRC2C CD55 NXF1 TBX21 GSPT1 SOCS3 CSNK1G2 GPR155 SF3B1 IFIT3 BTN2A1 CASK CD40LG PIK3R1 ARID4B CCR6 EIF4A3 NELL2 SPATS2L MT-ND6 TUT4 HNRNPA0 PNRC1 AHR MT-ND2 PLEKHO1 CCNI PSMB10 PASK HLA-B KMT2A ARGLU1 SH3BGRL3 NFKB1 ATP5MG LDB1 ICAM3 MCOLN2 IL32 PARP8 SERPINB1 EPSTI1 RAB21 CEP350 RSRP1 TMED2 ZBTB10 RLF PHF11 CDC34 STAT1 LGALS3 RSRC2 CKS2 NT5C3A H2AX KPNA2 GIMAP5 CLEC2D RHOA PFDN5 CD74 IFITM1 GADD45B FYN SKIL HSP90AA1 IGFBP4 KLF16 EPC2 HMGB2 NFKBIZ TAMALIN TPR IRF7 ACTG1 DDX60 FCHSD2 HSPA5 AKAP17A HERC6 MACF1 VIM GADD45A LPIN2 PITPNC1 TAF1D CDKN2AIP MT2A MT-CO3 EMB EEF2 ANXA1 HSPA1B PHLDA2 IFI44L PCGF5 ATP5F1E MPZL3 GRK2 S100A10 RANBP2 IFI6 SC5D DNAJA1 PARP12 CD9 MT-CO2 PBX4 ZNF644 GADD45G LNPEP ABHD17A FUS SLA2 STAT2 MALT1 CARD19 DUS1L PFN1 R3HDM2 TNFSF9 CDKN1B RABAC1 MBD2 YME1L1 NDUFS5 PPP2R5C SCAF11 SAMD9L RIGI HOPX GNB1 EIF4B N4BP2L2 FOSL2 PNPT1 ATP1B3 IRF4 TLE5 SP140L HELB PPIA ZSWIM6 AEBP2 DTX3L SH2D1A DUSP8 OAS1 SOD2 NLRC5 ELL2 GPBP1 STK17A STAT5A ISG15 CRIP2 ATP5IF1 MBP KLRK1 CD2AP TAGAP SMURF2 RHOC USP3 TENT5C CCL4L2 HLA-E UBE2H TIPARP ARIH1 SELL ICOS ITGB1 IFITM2 LPAR6 ADAR CD52 TMEM256 RUNX3 DENND2D NKG7 FUT7 UBB EDF1 MAP2K2 HCST JUND TSPO N4BP1 RGS2 DDX21 AQP3 USP15 HNRNPL MT-ND5 GNLY SENP6 TYMP TNFRSF18 PCBP2 OSBP YBX3 CMC1 PMAIP1 NAPA CEMIP2 NEU1 S1PR4 CLEC2B MT-ND4L TRIM38 IRF9 TAB2

Column: mmc2.xlsx-DEGs_skin_Lymphocytes_Scar-Table_S1_Single-cell_RNA-sequencing_analysis_from_skin_lymphocyte_from_Degos_disease_related_to_Figure_1
Genes (443): LITAF CLU DSTN NFE2L2 MT-ND1 RGS1 IFI27 ITGA4 XAF1 BCL2A1 DDX24 DUSP4 OASL MT-CO1 DUSP5 YWHAE HSPE1 DUSP8 JUND PFN1 ATF7IP ZBP1 BAZ1A POMP PSMA6 IFITM2 IGFBP4 FABP5 CACYBP KDM6B ARID5B ASXL1 STK24 SIK3 N4BP1 CSNK1G2 ATP1B1 KDM2A COX5A CMPK1 DNTTIP2 MT-CO2 LGALS1 S100A10 SMCHD1 IRF4 GBP2 NOP53 HES4 RSAD2 CHMP5 HSP90AB1 TMED2 DUSP2 SOD1 CAPG YBX3 PHF11 TAF10 S1PR1 HSPD1 PDE3B HLA-DPA1 BST2 GALM CDR2 CCR7 ARID4B GPBP1 UBB CNOT2 RHOC NOP58 PARP14 CTLA4 MT-ND5 CD81 MKNK2 NSMCE3 UBE2L6 HNRNPLL GSTK1 PREX1 MT-ND6 MT-ND3 SRRT TUBA4A CCL4L2 HLA-DPB1 NDUFV2 OAS1 CMPK2 VPS51 ERF FXYD1 TCF7 NDUFS5 STAT1 BRD2 SAP30 S100A6 IRF1 STK17A PLSCR1 ANKRD11 JMY SMAD7 PTTG1 IFIT1 ITGB1 SETD2 JMJD6 ISG15 ABHD17A HOPX IFITM1 AIM2 CTSW ACTB EIF3F CHORDC1 NUB1 HSPH1 MATK PSME2 DNM2 ODF2L TNFSF9 IFI44 KMT2A STIP1 GTF2B PLEKHO1 LAP3 TRIM22 CCNL1 GNAI2 GLA IFIH1 KPNA2 PHLDA2 ATP5F1A USP18 H2AZ1 SHFL RALA NASP UBA52 TNFAIP3 CCL4 ICOS KLF13 PTPRCAP EEF1G HLA-DRA RANBP9 HERC5 SLC20A1 TMEM238 S100A4 LYST NDUFB1 NT5C3A METRNL CKS2 FUT7 JUN GBP1 KLRB1 ARL4D RBM38 MT-ATP6 SH2D1A WAC UBE2S DDX60L ACTG1 NFKBIZ ELF1 PSMB8 HERC6 IFI16 IER5 CSF2 ZCCHC2 EIF3L PPP2R5C FOSL2 MAP3K2 GOLGB1 SPAG9 CCR6 NEU1 HSPA8 NAPA POLR2A BRD4 RNF19A EEF2 SRSF3 TANK SRSF2 NR4A3 ICAM3 PARP10 CXCR3 LFNG SP100 IFIT3 TGFB1 GSPT1 CD55 JPT1 BTG1 SBDS SRRM2 TSHZ2 PCBP1 CCNH ALOX5AP ZC3H15 RBM25 NAF1 TAF1D NSD3 TAP2 ISG20 SFPQ KLF3 UPP1 PPP4R2 PDE4B IRF7 H2AC6 LPAR6 FAM107B PMAIP1 STAT3 CHD1 CD52 DNAJA1 STAT2 ZSWIM6 ANP32E HCST EPSTI1 IER5L TNFSF10 TIPARP ALDOA PSME1 HSPA5 RSBN1 GLS BIRC3 SH3BGRL3 DRAP1 PDE4A NUCLEOLIN DDX21 CCL5 SLC25A6 IL32 TNFRSF18 CCT3 GIMAP7 SRSF11 RGS2 HSP90AA1 CDV3 SMC4 HNRNPD SP110 FOXO1 SMAP2 TPT1 STAT4 CCNY GLO1 HSH2D PRNP RBBP6 HMGB2 SELL EIF4A3 LY6E STAT5A SKIL CASK ITGB2 FAM117A PLAAT4 HDGF IFNG SH2D2A OAS3 MCOLN2 OSTF1 GNAS PTMS USP15 CDC42SE2 ATF3 CD99 DDIT3 SAT1 SERPINB9 CDC34 KLF2 CD74 CD8A IFI6 NFKB1 SHISA5 JMJD1C GADD45A RSRC2 SPATS2L SIAH2 PSMB9 EWSR1 PDE7A LYAR EIF4B MIDN GBP5 SIT1 POLR2L ESYT2 FYN TYMP UBALD2 KIF2A UTRN MT-ND4 AHI1 H1-10 ENC1 TENT5C TIGIT SRSF7 RSRP1 TOP1 HNRNPL CDKN1C ITM2C SERTAD1 FUS IFRD1 DYNLL1 CLEC2D CCNI IFITM3 CLEC2B HNRNPA0 COMMD6 SLC3A2 TOMM7 PASK EIF2AK2 MT2A CCDC107 CBX4 NFAT5 PPM1K MT-CO3 BCL3 UBE2H OAS2 RESF1 NUSAP1 CREM IFI44L CD8B SOD2 IFI35 LAG3 GOLGA4 MT-ND4L ZEB2 CXCR4 EEF1A1 ADAR GBP4 HMCES EIF3E MX1 SAP18 ARL4C HLA-DQB1 VIM ZBTB7A PABPC1 RUNX3 PCBP2 ATP1B3 PMEPA1 GZMB ARHGAP26 CBLB FRMD4B ATP1A1 PARP9 INSIG1 ZNF331 ARL6IP1 RSBN1L RILPL2 RNF213 XRN1 CRTAM DUSP10 PDE4D MX2 GLIPR1 MT-ND2 INTS6 PARP12 TSPO RCOR1 MT-CYB CHD2 YPEL3 NR4A2 TRIM28 LIMD2 GZMK LGALS3 SAMD9L NUFIP2 RIGI TAGAP GNB1 SOCS3 IRF9 CFLAR H2AJ PIK3R1 RAB11A LGALS9 RHOH HLA-B ARIH1

Column: mmc3.xlsx-DEGs_Basal_KC_Inflam-Table_S2_Single-cell_RNA-sequencing_analysis_from_non-hematopoietic_cell_types_from_Degos_disease_skin_related_to_Figure_2
Genes (433): CXCL2 EIF4A1 STRAP PRXL2A NHP2 GDPD2 LAP3 TNFRSF12A NEDD4L EPSTI1 MT-ATP6 ID1 PCBP2 TUBB TOB2 HSP90AA1 HSPB1 CCDC186 EIF2S1 MYL6 NDUFC1 EGR1 TAP2 SERPING1 G3BP1 HNRNPA2B1 ATP6V0E1 ARID5B RALA PPIB C1orf52 MT-ND1 PLAAT4 PSMA2 LDAF1 S100A8 IMPA2 HSPD1 TPPP3 EIF2AK2 ATP5MJ F11R OPTN ILF2 TOP1 IFI27 NUCLEOLIN S100A11 HNRNPC PSMB10 PML GSK3B UQCRB CD74 PSMB9 CLEC2A ZNF800 CHIC2 TPI1 IFIT1 XAF1 EEF1G HBEGF AREG ELP5 LARP4 ATP5ME RNF168 JUN HLA-A HNRNPU TXN LPAR6 IFI16 ATP6V1G1 LGALS3BP CLTB COX7C PSMB3 TFB2M PRDX6 MYC CXCL8 CIMAP1B CCL27 COMMD6 HLA-DQB1 RAB14 CLEC2B HOPX TGFB1 HERC6 USP15 SRA1 SP100 PNP SP110 ABRACL TPM1 IFIT2 MT-ND5 UBE2N TMEM70 MSN SERPINB2 CBR3 ASPN IRF1 DNAJB6 YBX3 OLFM2 SLC25A6 TRAPPC4 LRG1 FOSL1 KRT14 LY6E SELENOW IFI30 CXCL3 DDT RIOK3 EIF5 CSRP2 MX1 C1R IER3 RBM25 HSPH1 SFPQ S100A9 NASP MRPS6 EIF4B SF3B2 GNG5 MT-CO3 RSAD2 ATP6V0B MT-CO2 TUBB2A TOX4 PLAUR TUBA1A CHMP4B PSMA6 OASL PRELID3B PPHLN1 EIF3L PHLDA2 ITM2B ENO1 COX5B NGRN FTH1 MARCKSL1 PHF23 FAM110C OAS2 EIF3E RSRP1 POLR1C TFG VIM SOD1 GSTP1 SAP18 AHSA1 TAP1 TAGLN2 CFL1 CCT2 SLC3A2 ADRM1 HLA-F MPST MT-ND2 OAS1 ZNFX1 RNF144B MT-ND3 HLA-B TAPBP RAN PSME1 JUNB SPINK5 BAG3 MT-ND4L TIMP1 ASS1 SNRPB NOP58 TNFRSF18 KPNA2 IER2 HSP90AB1 S100A6 SERTAD2 HNRNPAB TGFBI H2AZ1 UBB UBE2L6 STX11 UAP1 H1-10 PSMD8 LAMP3 LSP1 PSMB2 VPS51 HCAR2 YWHAB HERC5 ISG20 EIF4A3 TNFAIP2 IFI35 RGCC GNAS HLA-C EHD4 DUSP11 MRPL18 HLA-DPB1 C1S GUK1 GSTK1 S100A2 B2M PSMA7 SHFL EIF5B PLIN3 NGDN CACYBP PSMA3 CMC2 LDHA TMSB4X AK2 ADAR CCN1 DDX60 MX2 TNFSF10 GBP1 KRT16 IFIH1 SNU13 CRIP2 CBR1 HSPB8 ATP5MG PLIN2 LGALS1 HLA-E CST3 PGK1 POMP TYMP ARPC5L SOD2 MGST1 ARID4B NOP53 FOS RAB10 ANXA2 TNF RNF213 ZC3H15 CD55 H2AZ2 CENPP DEFB1 MT1X HSP90B1 ARF4 NOP16 HLA-DRB1 SERTAD1 PLSCR1 POU3F1 DKK3 NOLC1 IFITM3 UBR4 ZC3HAV1 CKS2 ISG15 GEM MT-ND4 S100A14 EEF1A1 PHLDB2 MAX HRAS ARPC2 PTTG1 EMC3 NDUFAF4 GNG12 PRPF40A CDK2AP2 HLA-DRB5 IFI6 HSPE1 JPT1 NAPA LACTB PNRC1 PDLIM1 KCTD9 SOX15 NME1 TUBA1C RACK1 PARP1 ATP6V0D1 GSTM1 TRIM22 GBP2 NCOA7 CAPG DDX24 PSME2 MT-ND6 ELOC RIPK2 ANXA1 MT-CYB HSPA8 IER5 RBM8A NPM1 PA2G4 ARPC1B CREM RAB5IF TAX1BP1 ITGA6 CDKN1C LGALS3 SAT1 ATG3 PFN1 DNTTIP2 SELENOK BCCIP ID4 PARP14 IRF9 SERPINE1 CITED2 C19orf33 TXNL1 NUB1 CCT5 IFITM1 NDUFB1 GPBP1 KRT5 TM4SF1 CLIC1 FGFR1OP2 TUBA1B OAZ1 INPP1 LY6D DNAJA1 CALR TPM3 RIGI MT-CO1 CD81 TOMM7 CMPK2 NFKB1 SBDS IFI44L IFITM2 HSPA1A ZNF593 ELL2 CDK7 CA2 UBE2D1 UBA52 BDKRB1 OSER1 HNRNPH3 STAT1 ZBTB16 EHF PSMB8 H1-0 BZW1 TENT5A EBNA1BP2 SUMO1 PARP9 CEBPB IER5L TERF2IP ANKRD10 LYPD3 TMEM256 ARL4A UBE2D3 IFI44 HLA-DRA IRF7 SFN PSMB6 PLP2 CEBPD EEF2 BST2 EGLN3 NXT1 IFIT3 PDIA3 TMEM50A NINJ1 BCL3 SHISA5 UBE2S OAS3 BTG1 ADAMTS1

Column: mmc3.xlsx-DEGs_Basal_KC_Scar-Table_S2_Single-cell_RNA-sequencing_analysis_from_non-hematopoietic_cell_types_from_Degos_disease_skin_related_to_Figure_2
Genes (265): PSME2 PRDX6 SUMO1 ITM2B CSRP2 PABPC1 GFUS HLA-DRA CAPG ANXA1 POU3F1 ITGB1 SERPINB7 SERF2 IFI44 HSP90AA1 NRARP TYMP HEXIM1 EHF SOD2 JUND PRXL2A IL1RN GRN HERC6 IFI6 ARPC1B EIF4B MT-ND5 CLIC1 TAX1BP3 LY6E MT-CO1 IER5L CRIP1 HSPA2 PSMB1 SELENOW CD74 ADRB2 HSPA6 STMN1 IFFO2 CEBPD JUNB IFI30 NOP53 PDLIM1 GSTM1 DCN PLAUR ATP5F1A FXYD3 HLA-F HCAR2 CAVIN1 NINJ1 S100A2 KRT14 MT-CO2 CBR1 CA2 STAT1 IFIT1 OAS1 CXCL8 TRIM22 LAP3 MT-CYB ACKR3 HNRNPA0 GBP1 EPSTI1 GDPD2 C1QTNF12 OAS3 TAGLN2 CD81 TPM4 IFI27 RNF213 MYL12A EIF3E KLF5 RSAD2 H1-4 CLEC2B MMP1 PSMA6 CRIP2 HLA-DQB1 PNRC1 PLP2 MMP3 HLA-DRB1 ADRM1 SLC25A6 LGALS1 SPINK5 ARL4A WFDC5 MT-ND2 KRT6A PSMB10 MX1 DDX24 IRF1 LAMP3 MMP28 PCBP2 S100A11 UBB CDHR1 HBEGF MT-ATP6 PHLDB2 DNAJA1 TPPP3 NUPR1 MT-ND4L BCL3 PPP1R14B LAMB4 TMSB4X S100A10 KRT5 VAMP8 IL18 EIF3L IFI44L HSPB1 MAFB IMPA2 CCN1 NCOA7 GUK1 NR4A3 LSM3 SERTAD1 RIGI BTG2 XAF1 OPTN TOMM7 VPS51 MRPS6 ZFAND2A CXCL3 KRT16 THBS2 CACYBP PARP14 HSPE1 VIM PSMB9 CCL27 TPM1 HLA-A OAT MT-CO3 PPIB PYCARD BST2 IFIT3 OASL S100A9 DKK3 CXCL2 LGALS3 SOCS3 MRPL18 HSPA5 WNT4 TM4SF1 ELP5 MAP1LC3B HSPH1 MT2A PSMB8 ABRACL SP100 CST3 C12orf57 GBP2 ATP5MF EGLN3 IFI35 CXCL14 ASPN MYL6 S100A8 SPINT2 GJB6 SERPING1 IRF7 CENPP TNFSF10 CRYAB UBE2L6 HLA-E B2M PLAAT4 PLIN2 ANXA2 HRAS MT-ND1 LGALS3BP LSP1 SSR4 PARP9 DDX3Y IFITM2 TPT1 CIMAP1B RNF144B COL17A1 HLA-B SP110 EIF2AK2 SRSF2 GSTP1 ASS1 HOPX C19orf33 IGFBP3 MT-ND3 GNAS TAP1 RIPK2 HLA-C MT-ND4 CLCA2 IFIH1 EEF1A1 MT1E MGST1 ZNF217 HLA-DRB5 EEF2 IFITM1 CCL2 PHLDA1 PSMB3 PSME1 GSTK1 SLC38A2 UAP1 CITED2 C1S NDUFB4 PLSCR1 TIMP1 IFITM3 DAD1 SERPINH1 GEM ISG15 CCNI HSPB8 IER3 IFI27L2 LY6D C1R IRF9

Column: mmc3.xlsx-DEGs_SM_Pericytes_Inflam-Table_S2_Single-cell_RNA-sequencing_analysis_from_non-hematopoietic_cell_types_from_Degos_disease_skin_related_to_Figure_2
Genes (487): CCNI GNAS AKT1 COBLL1 PIM1 CLU EHD2 PPP1R14B SQSTM1 HERPUD1 NPTX2 SHFL RERGL BPTF CFD LPP SET CDK2AP1 BGN PFDN2 EIF3E CD44 STOM THBS1 WFDC1 VASN BRI3 GBP4 TWIST1 ZNF358 GAPDH B2M SAV1 OAS2 CAVIN3 IFI6 CCNY VAMP5 TRIM28 FAM107B NFIL3 NET1 TXN TYMP PML IFIT3 TNFRSF1A GLS EOLA2 TAF10 HIPK2 CTDSPL RRAD PPP1R12A NMI MAT2A RRBP1 TNFSF10 HNRNPA0 COL12A1 SLC38A2 PCBP1 EIF1 BNIP3L ADRA2A IFI44 HNRNPL DNAJA1 EVA1B NENF ARID5A RRAS ICAM1 NGFR GSTK1 MAP4K4 TM9SF3 CYCS CDV3 CCN2 SLC25A3 A2M ZFP36L1 DUS1L ROCK2 C1S IER5 MZT2B METRN SPRY2 MXI1 PAWR MYH11 SUSD2 IFIT1 GBP1 ECI1 SOD3 NEDD9 NPTN APOL6 MAP4 PNP SP100 HLA-A SYNM NMB MT-ND1 STAT1 MAFF CAV2 CTDNEP1 BAG3 FN1 FADS3 PRRX2 CDC42EP4 PHC2 PRKG1 NPM1 TSC22D1 SYNE2 TFPI AMD1 SHISA5 DDX17 TUBB4B STK24 ANXA1 RBKS MCAM GADD45G SLC2A4RG CHORDC1 HSPB6 IRF9 PIP4K2A POSTN LMOD1 HSPH1 EMP1 IFITM2 ARHGEF7 NOP53 CDC27 STMN1 DST CEP350 CXCL3 SRSF2 CALD1 MT-ATP6 FILIP1L DNAJB1 IFI35 HAS2 CDKN1A AVPR1A IGFBP4 RGS16 PRPH RCAN2 HSPE1 EGFL6 EIF2AK2 TGFB1 LAPTM4A LDHA MAPKAPK2 COX7A1 TRIM22 PCSK7 ZNF331 DNAJB9 SMIM3 FOXC1 UAP1 SSBP4 MT-ND2 MT-CO3 VAPA ALYREF TLN1 TUBB2A ADAMTS9 RSAD2 MOCS1 SLC2A3 CREM MDK PTMA COMMD6 SOD2 DACT3 GADD45A RELB KMT2A WTIP TGIF1 MX1 SLC25A5 MBD2 H3-3B RHOQ MT1A DDX3Y NCK2 NFIB HSPA6 ITGB5 PPP2R5A CRISPLD2 PARP14 GUCY1A1 ADAMTS1 GPM6B H1-10 PABPC1 IL6 INSIG1 HLA-F APCDD1 OASL SRSF5 MIER1 ZNFX1 COL14A1 HNRNPD POLR1H ATP6V0C CSRP2 EIF4A3 TAGLN PLAUR IRF7 TIMP2 PTGES DDIT4 IFIT2 SLK CYP26B1 ATF3 PSME1 HLA-B BCL7C NRGN FABP4 NRARP PLK2 CIRBP BCL3 CCDC85B ARID4B TIMP3 MT2A MT-ND4L SERPING1 DKK3 UBE2H CTSC DTX3L PCBP2 YBX3 SPARCL1 EFNA1 IFITM3 CDC42EP2 MTHFD2 GPX4 TBX2 URI1 EIF3L MT1E CMPK2 ABHD17A ARIH1 PRKACA ATP5ME PCSK1N RACK1 UBE2L6 LY6E PARD3 PLS3 ATP1A1 ADAMTS4 GBP2 IER5L LITAF KLF13 STAT2 TRIP10 OAS3 TRAF4 GNAI2 CIMAP1B ACTA2 PSME2 PSMB9 PCOLCE BOD1L1 CCL8 ALDOA H3-3A IFI27 MBNL1 CASQ2 MYOCD MX2 HOXC10 TRIM38 TXNIP SLIT3 ZNF503 IFIH1 HEBP2 PLPP3 OAZ1 CFB CCNL1 VEGFB CD81 ZNF638 ANGPT1 CAMK2N1 MT-CO2 LTBP1 OAS1 HSP90AA1 MAP2K2 ENAH LURAP1L GLA SULF1 WARS1 EPSTI1 INTS6 C1R KLF2 CCDC71L DNAJB4 PLCB1 RNF213 PSMB8 VPS37B NR2F2 TCIM TM9SF2 NEXN MT1M HNRNPA1 UBALD2 GNB1 AEBP1 PARP9 INPP5A APOE UBE2M DLX5 PLSCR1 CRYAB SRGN PPP2CB PPP1R18 LBH EEA1 TNFSF12 SNTA1 JUND SNAI2 PPP1R10 LGALSL XAF1 HES7 MT-ND3 LMNA MT-ND6 BHLHE40 PTEN MT-ND5 PTN SIK3 LAP3 ADAR MIA3 TGFBI BCLAF1 LIMA1 COXFA4 ISG15 BCL6 PMEPA1 GAS6 ARHGDIB SP110 EGR1 BRD7 RASD1 DUSP5 FTL HLA-C EIF1AX DUSP2 MARVELD1 QKI IFITM1 PDE5A FBL GJA4 PDE3A PPM1K MT-CYB MXRA7 CD74 MAP1B CYGB RNF152 C11orf96 UTRN PDLIM5 ANKRD11 MT1X CBX4 ACKR3 GOLGB1 TUBB2B IFI44L NCOA7 LAMA4 MT-ND4 PLIN2 RND3 EEF1A1 PLAC9 HERC6 S100A10 TUBB3 CENPB HSPA1A ACTN4 SRRM2 ARGLU1 NNMT FOSL1 SDCBP PABPN1 IRF2BP2 PRKAR2B SMARCD3 SMCHD1 NR4A2 PLAAT4 RIGI BRD4 IQGAP1 NUFIP2 MT-CO1 RAB3A NFIX HERC5 PRKAR1A MAP3K2 IGFBP7 HSPA1B GLUL YWHAG MFGE8 YPEL3 STRN3 SPATS2L SLC25A6 LGALS3BP CST3 AKT3 CPED1 GLRX5 PRP4K SYNE1 FAM117A CAPNS1 MYL12A EIF4A1 UBE2S IGFBP5 BST2 FOSB IGFBP2

Column: mmc3.xlsx-DEGs_Ecrine_gland_Inflam-Table_S2_Single-cell_RNA-sequencing_analysis_from_non-hematopoietic_cell_types_from_Degos_disease_skin_related_to_Figure_2
Genes (929): CDV3 UNC93B1 ZBTB7A LEPROT COBLL1 SOD3 AHR SPCS3 SMARCA2 MX1 SND1 CALM2 OAS1 COBL ASPH AGL RNF213 ITPRID2 FOXA1 GSK3B P4HB ZMIZ1 SF3B1 UBR3 EEF1A1 ENTPD6 SRSF10 ANKRD36C ESCO1 ISG15 PDLIM4 SLC39A8 MACF1 KRTCAP2 EEA1 TXNDC5 YPEL3 MYH9 MCFD2 SREBF1 ARIH1 IFI6 OTUD7B HLA-A HSPH1 ITGB8 CEACAM6 PSMB8 ANKRD12 SF3A1 CDK5RAP2 ARHGEF7 AHSA1 LONP2 NUDT4 DCAF5 FMNL2 MIA3 ZNF639 MFSD1 PUM2 BHLHE40 ARHGAP12 TTC19 TMEM54 SDC4 CTBS HLA-F OAS2 TRIP12 PXDC1 VMP1 TACSTD2 SCARB2 PMEPA1 SRRM2 SVIL PSME2 SERF2 CEBPB LARS1 UBE2H UBE2S UBXN4 UBE2M IFIH1 METRNL TMEM238 BMPR2 TNFSF10 SLC26A2 PTTG1IP NET1 FMO2 CD81 NCK2 ITGB1 UBR4 TTC17 ADGRG1 PIK3R1 CD46 RNF24 PDE5A TPT1 WWC1 SLC25A23 LMNA AKAP1 CLDN1 IFIT1 NPTN MYO1B SEC61A1 ZKSCAN1 SAMHD1 GK5 RSBN1L CEBPD PLCB4 KIT CD47 PAWR HLA-DRB1 GLA RABGAP1L GOLGA8A MELTF IER5L PML ZNF638 DLG1 NUFIP2 CDC73 BARX2 MBNL2 PPDPF YBX3 ATP5MG THAP12 ACTN4 GNAI2 LFNG DDR1 SPATS2L CLIP1 ROCK1 DSC2 ARHGEF28 SYNGR2 CBX4 CMTM8 TMEM50A KPNA4 LAMP1 MESD OGFRL1 EPC1 EIF3B RASD1 TECR SDF4 KAT6B ALYREF SEPTIN7 SPPL2A SUPT16H TMEM123 DDIT3 ANKRD26 EVL ERP44 SAR1B HNRNPL MTDH PDIA6 VPS13C IFIT2 THOC2 ERLEC1 SLC39A1 KANSL1 ETNK1 MAP2K2 TXNIP ANKRD11 DNAJB1 PHF3 FOS RNMT ENTREP1 CSNK1E RHOU RPN2 OFD1 ZFP36L1 KTN1 FAM107B EIF4G1 BIRC6 SHROOM3 CCDC14 ATP5MC3 RNPC3 BSCL2 SPG7 TRIM44 ARHGAP26 TEX264 ZNF292 TMSB4X DTX3L SMAD4 SLC9A1 SLC4A7 HM13 PDLIM3 CLDN7 ATP6AP1 HLA-DPA1 PLSCR1 APLP2 STK24 USP22 CHD1 CCNI GNAS MDK MAFB KRTCAP3 MAP3K4 OAS3 MPHOSPH8 ESRRA HLA-DRA RNF152 RACK1 IRX2 SLC25A5 YTHDC1 CD9 PNISR BSG SON ELF3 USP18 SLC12A2 SGK1 STAT1 SET SOX9 DDX3X PKN2 ARCN1 GPRC5A CD59 MTUS1 PARP12 CA12 PCDH1 TOMM7 REEP3 LTF RNF145 RAPGEF2 APP TC2N CHD9 DDX3Y ITGA6 CTSZ TMEM245 ARL4C DMD SMARCC1 BCAR1 SOX10 GBP1 RHOBTB3 MT-ATP6 CANX IER5 PRR4 ANKLE2 PTPRK ACBD3 RPN1 BRI3 H2AC6 TMEM127 SLC25A36 MDM4 HNRNPUL2 NTN4 NCKAP1 IGFBP7 ATP1A1 POLR2A EEF1G QKI TMED9 CEACAM1 TULP4 PDE4B ANKFY1 PDE7A SPPL3 PYGB ILF3 SLC3A2 CXCL16 PFDN5 HLA-E GNB1 GALNT12 SUN2 CACUL1 KMT2E GOLGA8B MLEC SEC11C HES4 KRT6B SYNE2 G3BP2 NPAS2 MT-CO2 CMPK2 HES1 GAPDH N4BP2L2 NFKBIZ EFNA1 TMBIM6 SRPK2 GCC2 F11R LENG8 PURA CEP350 DNAJC10 LRP10 RBM25 VPS13A DDOST HNRNPD TP53BP2 APOL6 TMEM59 TESC KLF5 CYB5R3 SH3BP4 SNX25 ERRFI1 NSD3 CTNNB1 S100A10 ZNF331 GOLM1 CDK2AP1 SPATA13 AGRN LAPTM4B RANBP2 REL ETV6 COPB1 HYOU1 IRX3 RABL6 RBM39 RESF1 CHPT1 RHOB OGA PIM3 DBI ZNRF2 IRAK1 PLAAT4 CASD1 MT-ND1 PLEKHA3 R3HDM2 SERINC3 PARD3 CALML5 METRN CCDC71L GSPT1 BAG3 TIMP3 SMC5 PPP1R10 S100A1 LRPAP1 KLF6 HSP90B1 XRN1 IQGAP1 MIF DDRGK1 IRX5 NFAT5 HLA-C SERPING1 HMGXB3 PLA2R1 FZD1 TAPBP PIGR NECTIN4 ACSL3 SLC6A14 DNAJC3 SERPINH1 GALNT7 UQCRH TNFSF12 LSR PPP1R14B GRN RALGAPA1 EEF2 DDX24 CAPNS1 PPIB AKAP9 TJP1 NKTR HLA-B UTRN CCNY JMJD1C SMARCD2 STAT2 ATP1B1 TMEM259 HDGF ALDH6A1 ELOB NPEPPS CLSTN1 ABHD17A DDX42 SPECC1L ARRDC3 TMEM205 ZBED6 MT-ND2 PLCB1 CNOT4 PLXNB2 BAMBI UQCRB MUCL1 NFIB USP34 KDM5B DIAPH1 IFI44L SIK3 C1orf115 WTAP DDX60 TAP2 IFIT3 SSR4 LPCAT3 ARFGEF3 PRRC2C PSMB9 AEBP2 GCNT2 SLC1A5 PLK2 TFCP2L1 AUTS2 OAZ1 SCAF11 IGF2R CTSA HSPA1B BMPR1A OSBP EPSTI1 PAXBP1 RALBP1 ID4 CCNL1 PDXK ST14 KMT2A STAT3 SLC39A6 NCOR2 MFGE8 DNAJC1 CSRP1 H1-4 IRF9 LY6E PPARGC1A NECTIN2 SAV1 IQGAP2 MT-ATP8 ANKRD13D MPZL1 HEXA BCAP31 GPX4 EN1 PDGFA ANKHD1 KCNK5 ABHD2 IRF7 ATP5F1E CALD1 ECI1 ITPR2 RCN1 SRSF5 TLE4 AHCYL1 UGGT2 IFI16 EHF S100A11 DUS1L MAML2 BCL3 STRN3 CD63 HINT1 CD74 DDX5 LAP3 TMCO1 CAST IFITM3 SLPI RTN3 NUDT3 CHORDC1 CPE PABPN1 SPIRE1 MT-ND5 C6orf120 PLCG2 AUP1 RIOK3 PROM1 DUSP6 PER2 GOLGB1 CDKN1B SARAF FLNB CERS2 VEGFA MEF2A ESYT2 KCNN4 CTSB SFRP1 PAFAH1B1 HLA-DRB5 HSP90AB1 NRARP OSTC SPINT2 TMEM109 H1-10 NME3 HERC5 DBN1 CHD8 TAF1D SLC25A29 LMAN1 MYDGF GRINA DNER NUP98 CIZ1 MBNL1 RAD50 ATF7IP CDKN1C BST2 DGKZ BCLAF1 PTPRF HEXB SRPRA CTNNA1 MRPS25 CD151 TSPYL2 HNRNPU NR4A1 ENOSF1 CD83 PRSS23 EWSR1 KHDC4 HACD3 EZR FTH1 MIER1 CDH1 TIA1 FNBP4 MIA CTBP1 STK39 SELENOF ZG16B MT-CYB AREG ITM2B ATP5MC2 PARP9 FOXC1 MKNK2 SAP30 KDM2A PRKDC CD164 SLC25A37 SETX LAMP2 CAPN7 PDE4D DAD1 RABAC1 HIPK2 TRAM1 HSP90AA1 EHMT1 DSTN NACA SERHL2 TYMP ALDH1A3 FNBP1L GPBP1 RNASET2 MAL2 CNPY2 WSB1 MPHOSPH10 PRPF8 TMEM50B SLC20A1 PEBP1 LMAN2 AKT1 THUMPD1 TMEM87A TAF10 AFF4 SYNJ2 PNN TBX3 SMG1 NIPBL CRIM1 SQSTM1 TPR CD82 B2M FAM120A CDC50A CRYAB GOLGA4 PUM3 STRN RNF169 ITPKC NEU1 SLC4A11 SCD FOXP1 GLG1 JUND DYNC1H1 LMO7 NFKB1 DUSP4 NIBAN1 PSAP SPINT1 DSP CCNL2 NSD1 FBXO32 UQCR11 ELAPOR1 AP3D1 KDM3B MT-CO1 ADD1 TLN1 EPB41 LRIG1 ESF1 RIGI XAF1 CHL1 SLK WFDC2 ARL6IP5 GLYATL2 HOOK2 ADAM15 UBE2L6 BRD4 RRBP1 ADAR TAP1 CHI3L1 SMARCA5 MCL1 ARGLU1 LLGL2 RHOQ OS9 ZRANB2 CIMAP1B CUL3 SPTAN1 TRIM28 INTS6 HSPA5 HSPA1A NUCB2 AFDN SUCO SHFL MAGI3 FTL BAZ2B KLF3 PEX1 SEC62 ACTG1 SLC25A3 ACTN1 DDX17 LGALS3BP CSRNP1 MT1E MT-ND6 BTN3A2 PPP1R12A PARP14 BRD7 MT-ND4L RBBP6 ERN1 CTSD PTEN ARHGAP21 NR2F6 DSG2 NUMA1 CLTC PPP1R13B ALDOA IL17RC PTBP3 SRSF11 NFIX ADAM10 CD55 NUMB PPP1R1A PCM1 ANXA3 PRP4K BLTP1 VPS26B NR2F2 PDIA3 CALU DTNA ATP2C1 GBP2 DNAJC21 BOD1L1 TRIM8 KLF10 SPTBN1 CDC42EP5 IGF2BP2 DGCR2 HEBP2 URI1 ZNFX1 HERC6 TM9SF2 MYL6 INSR REEP5 DIPK2A RSAD2 SCUBE2 CFB CASK SRSF9 TENT5A GFPT1 EPCAM TM9SF3 SOX4 IFITM1 TUT4 DDX60L SLC19A2 FGD4 GALNT1 CREBZF CTNND1 PHLDB2 BACE2 PLOD1 PRKAA1 AZGP1 BDP1 CCDC47 PARP10 UBALD2 PCBP2 TAF4B LARP7 NFIL3 MZT2B FASN RABGAP1 TGFBR3 MTAP STOM CALR RERE LCN2 HECTD4 DNM2 MYO1E TGOLN2 SLC38A2 IK VEGFB HSD17B12 ZCCHC2 RUNX1 PATJ M6PR TRIM22 OASL CLDN4 DYNC2I1 PGRMC1 SLC60A1 H3-3A MIDN TBC1D8 IFI27 IFI44 DHRS7 CREG1 THBS1 ZNF644 NRIP1 EML4 RELCH CCND1 CITED4 TUT7 PGRMC2 SLAIN2 EIF2AK2 PPIA STARD10 RIC3 JUN SP110 PIK3C2G SMCHD1 EGFR ZFP91 YWHAG PTP4A2 ANKRD37 GLS LGMN SBF2 ZNF800 ANXA5 IFRD1 AHNAK B4GALT1 COX7C ZC3H14 MBD2 SP100 VCL FUS CLDN3 TRIM5 TAX1BP1 ENAH SRP54 TMED10 RRAGD ATL2 SLC34A2 SFPQ QSOX1 TRIM33 ATRX TRPS1 LDHA ANK3 CCDC6

Column: mmc3.xlsx-DEGs_Fibroblasts_Inflam-Table_S2_Single-cell_RNA-sequencing_analysis_from_non-hematopoietic_cell_types_from_Degos_disease_skin_related_to_Figure_2
Genes (389): SEPTIN1 CD63 TIMP3 SERPINH1 DSTN CRYAB QKI GBP2 IFI35 NPC2 PARP14 SAV1 VCAM1 XAF1 IL6 BST2 SHFL TMA7 STMN1 ZFP36 MAMDC2 COCH COPS9 CCDC80 CCL5 PPIF MAP4K4 HLA-B COMMD6 IGFBP2 S100A11 SFPQ HLA-E SPATS2L IER5L LY6E TNFSF13B EIF3E CXCL3 GBP4 CD34 SFRP2 IFIT1 NNMT NAPA PSME1 CEBPB PLAAT4 RSAD2 LGALS9 IFI6 EIF4A2 KLF6 PML ELL2 GAS6 TAGLN2 CTSS EEF1A1 JUND CLEC2A HES4 ISG15 ID4 KRT14 GADD45A NFKB1 HERC5 MAP1B GBP1 CYP7B1 IFI16 SERPINF1 VEGFB SDC2 PFKFB3 SEC11A PMEPA1 KLF2 METRNL TIMP1 LAMC3 TWIST1 RND3 THBS1 NAMPT APOL6 TRIB1 ZNFX1 PSMA3 NOP53 SP110 BTG1 PCBP2 BICC1 IFITM2 UBA52 CD74 IFIH1 SELENOM MT-CO2 RSL24D1 ATP5ME SERPING1 RIGI CAV1 HSPE1 STAT2 MIDN INTS6 F13A1 HMOX1 SPRY1 SAT1 IRF7 MT-ND3 EIF4A3 UQCRB ADAMTS2 MT-CO3 BASP1 IFI44 EPSTI1 PXDC1 SLC2A4RG ARHGAP21 CIRBP PFN2 TMEM176A SP100 PRKAR1A HNRNPA1 TNFAIP3 CFB NBL1 RRAD DKK3 CTSH CDV3 GSN CXCL2 HSPA1A WTAP NUFIP2 GLUL MT-ND2 MYC TCF4 ATP2A2 GLRX NABP1 MGST1 LGALS3BP TNFSF10 COL18A1 B2M AHR UBE2L6 PSMB9 SELENOP LEPROT LAP3 FAU GRN PTN PDGFRA SPARC STK24 SPARCL1 CTSC JDP2 DYNLT1 GLS DNAJA1 DNAJB1 MARCKS CD81 HLA-DRB1 VAMP5 ZC3HAV1 BCL6 SGCE MX2 ADAR CD68 BRI3 TYMP LTBP4 HSPH1 MT-ND1 PCNP NCOA7 IRF9 BIRC3 ITM2C IFI27 MT-ATP6 MT-CO1 MDK COL4A2 PAPPA FHL1 HMGN3 CCL19 DDX24 AEBP1 DUSP4 CD9 WARS1 FXYD5 CD248 PRRX2 CST3 PSMB3 HLA-F VEGFA CLEC2B ADM GSTM5 TNFAIP6 TMED2 TNFAIP2 HLA-DRB5 SOD2 GNAS PTGDS HNRNPU RNF213 SSPN PDGFD CPXM1 ECM1 TAP1 TOMM7 CH25H SHISA5 TNFRSF6B A1BG COL4A1 OASL NFIL3 HSP90AA1 DUSP5 MSX1 MT1X POMP COX7C EIF3F OAS1 OAS2 SLFN5 EIF3H MT-ND6 IGFBP5 C1S HLA-C THY1 IGF1 NT5E USP18 IL1R1 STAT1 PABPC1 LEPR HSPD1 UBC IFITM3 PSMB10 ACTG1 UBE2S DRAP1 VPS51 MRPL23 CMPK2 PPM1K HERC6 SGK1 CRTAP IFIT2 ITM2A TRIM22 CTSL IL32 PCOLCE PLIN2 RSRP1 VAMP2 IFITM1 ISG20 PTGS2 STEAP4 GBP5 SLPI RNASE4 HSPB1 NR2F2 TUBA1C C12orf57 OLFM2 MT-CYB SLC38A2 CAMLG MT-ND4 TPT1 KHDRBS3 PSMB8 C11orf96 HOOK2 CEBPD NTM CTSB EEF1G DCN CCNI EIF3L VIM PLCG2 C1R EIF1 TENT5A GGT5 PLSCR1 CBX4 RBBP6 SIK3 PLK2 PTK7 HAS2 C2 CDKN1C PPIB OAS3 BAG3 ADAMTS1 EEF2 LAMB1 H1-10 HLA-DRA YBX3 CXCL1 CRIP1 APOE CCL8 EIF2AK2 F10 EIF4B SMCHD1 GSTM3 PARP9 NFKBIZ RACK1 HLA-A MX1 HOXC10 ST13 PSME2 C1QTNF7 CCDC71L MT-ND5 PCSK1N HSPA1B LUM ADIRF MGP CTSF MT-ND4L GNAI2 TSC22D3 PLA2G2A IER5 IFIT3 BHLHE40 CCN5 CDK2AP1 GEM CIMAP1B IFI30 GADD45G IFI44L MYL12A PHLDA1 ZBTB16 MXRA7 CTHRC1 TAF10 LIMA1 CTSK CRLF1 PRRX1

Column: mmc3.xlsx-DEGs_VECs_Inflam-Table_S2_Single-cell_RNA-sequencing_analysis_from_non-hematopoietic_cell_types_from_Degos_disease_skin_related_to_Figure_2
Genes (477): BTG1 FCHO2 IL6 SETX FYN ADAM10 SERPINE1 BRI3 XBP1 ZCCHC2 DDX24 IFI35 SLC25A5 SULF2 MGP ITM2B KDR GBP4 ASPH EIF4A2 PABPC1 VAPA TRIM38 ISG20 PHLDA1 HDGFL3 AMD1 CDV3 USP15 S100A11 HSPH1 H1-4 TAMALIN RSL24D1 TCIM HLA-B PFDN2 LMCD1 HERC5 CLEC14A MAP2K2 MT-ND3 EEF1A1 EPSTI1 IFI44 CDC42EP5 RNF19B HLA-DRA FN1 NUAK2 ICAM1 MT-CO2 DIAPH2 PTPRM TMEM256 TYMP TSPAN18 SLC25A6 ABHD17A SOX17 CAPNS1 LAMB1 ACTN4 H2AZ1 LGALS9 DDX17 TGFBR2 THBS1 BMPR2 HLA-DMB STC1 WDFY1 ELOC ZNFX1 MCAM HERPUD1 TGFB1 ITPRID2 GRN DEPP1 HLA-DPB1 ATF4 CH25H SRRM2 GIMAP4 IGF2 KLF2 DDX60L PCM1 COMMD6 DRAP1 AHR SDCBP GJA1 EIF2AK2 MARCKS COL4A1 SLCO2A1 PPIA HSPA1B TNFSF10 SLC25A3 UBE2L6 RRBP1 TXN RAMP3 ZC3HAV1 ATP1A1 TGIF1 ADM STAT1 FAU PKP4 GNAS APOL6 H3-3B PIK3R3 RNPC3 HSD17B11 A2M DTX3L PCNX1 CXCL11 IFIH1 YPEL3 SAMD9 ROCK2 OAS2 LAP3 EIF3L DUSP2 RBM3 COBLL1 CTSS EEF1D COL15A1 HLA-DMA BAG3 FTL ISG15 MAP2K3 MT-ATP8 GLS AGRN HEG1 HLA-DRB1 PAK2 TM9SF2 TRIM22 BDP1 HES4 TAP2 EDN1 SEPTIN7 UBA52 TLN1 MT1X STK24 CTSZ NUFIP2 SRSF5 PLCB1 MAP4 NUCB2 SNTB2 ITM2A CCNI CCDC50 SLFN5 PHACTR2 SLC25A28 QKI KLF13 DNAJB1 TPT1 PLAAT4 H3-3A CCNY MYL12A MEF2A PLK2 KMT2A CYCS SCARB2 SEC11A NACA DIPK1B C11orf96 PARP10 HNRNPD TAF10 TUBA1A LBH MAP4K4 PLCG2 PSMB8 FAM241A DCD STAT2 GJA4 PLSCR1 CD46 TENT5A HLA-DQA2 CPD CSF3 VPS51 INTS6 CCDC71L MT-ND4L NOSTRIN EIF1 DOCK9 SPATS2L ANKRD12 IGFBP7 ODC1 XAF1 TPM3 CDK2AP1 MET CAST RAI14 AKR1C1 MYCBP2 CFB GBP2 IFI6 FABP4 CRYBG3 LRG1 OASL MT-CO3 MRTFB TIMP1 SOX18 TUBB4B SP110 TNFRSF6B SERINC1 CRTAP UACA TOMM7 NFKBID FAM110D PTMA HLA-DQB1 HERC6 FTH1 IRF7 MKNK2 RNF213 TMOD3 HERC2 AREG SYNE2 OAS1 ATRX NXT1 GNAI2 EIF4A1 FAM117A MX1 HLA-A UBALD2 VAMP5 MYL12B CIMAP1B MT2A MDK IFIT1 SENP6 CX3CL1 VWA1 PML CD74 HSP90AA1 PNP DNAJB4 CDKN1C RBP7 PECAM1 MAT2A SP100 EEF1G PSMB9 EEF1B2 IFIT3 LDHA N4BP1 PSMB10 JAK1 PRP4K SPTAN1 PCBP1 EIF3F USP18 PARP12 CALD1 NMB NPM1 PSMA6 UBE2M CXCL10 SHFL ADAR ODF2L MZT2B IER5L PARP9 PDIA3 IQGAP1 PRRC2C EGLN1 CHIC2 CLEC3B HNRNPA0 HMOX1 PABPN1 PTK2 BTF3 MBD2 DYNC1H1 COL4A2 NT5E HEBP2 PSME2 IFI27 TMA7 BRD7 MIS18BP1 HLA-DPA1 GOLGB1 HNRNPF ARID5A RBKS PIM1 SERP1 SAMHD1 NCOA7 C2CD4B MAFF WARS1 ENG ADIRF IFITM3 TAPBP FGL2 PDGFB DYNLT1 ADAMTS4 NFIB MXRA7 GOLGA4 ADM5 PREX2 PPP1R14B ARHGAP26 VWF SMCHD1 PCBP2 RCAN1 UTRN AFDN HELZ2 CBX4 PLAT CST3 NFKBIA ANKRD11 HSPB1 LMO2 CDKN1A CD9 NRN1 TPR ARID4B EIF3K THBD PHF11 NES AQP3 DUSP5 G0S2 CMPK2 BST2 RIGI HNRNPA1 HHEX ZNF638 SNAI1 DNAJB9 PSME1 STMN1 PALMD GBP5 IFITM1 TLE5 H1-0 NFKB1 SLCO4A1 CCN2 ARGLU1 MACF1 ACTG1 RSAD2 JUND TRAPPC1 HSPA1A BOD1L1 MYO1E AKT3 CIRBP UVRAG ASAP2 NOP53 SHISA5 IFIT2 GNB1 NKTR LY6E UQCRH ALYREF FBL EIF3E GBP1 CTNNAL1 EIF4B ARHGAP21 NRARP CCN1 LGALS3BP PPP1R15A EIF4E MED24 GIMAP7 MT1A TMEM70 HLA-DRB5 SERPING1 CD2AP PCDH1 XRN1 MX2 SPRY1 H1-10 NR2F2 INSIG1 IFI44L OAS3 OLFM1 IER5 HLA-F CRIM1 GAPDH SLK RACK1 RESF1 CD81 FOSL1 EEF2 HLA-DQA1 IMPDH2 NHERF2 CXCL3 VIM SHANK3 PARP14 BTN3A2 SLC15A3 SAMD9L TM9SF3 EMP1 RRAS KDM2A GCC2 TM4SF1
